Source: Rummagene, which extracts columns of genes from supplementary tables. Genes are given as human symbols even where the study used another organism, and not in the table's order.

Genes (15): PTPN1 TDP1 CA2 SLC5A2 CA14 ALOX5 CA7 SOAT2 ADORA2A SOAT1 ADORA1 HIF1A PTGS2 GAA PTGS1
Column: 7807046.f1.docx-0-Gene_name
Caption: Figures S1–S28: the HR-ESI-MS, 1H, 13C-NMR, HSQC, HMBC, 1H-1H COSY, NOESY, UV, CD, and IR spectrums of compounds 1, 46, and 47. Figures S29–S120: the 1H, 13C-NMR spectrums and HR-ESI-MS of known compounds. Figures S121 and S122: GO and KEGG enrichment analyses of the candidate targets, respectively. Figure S123: the correlation between PTP1B IC50 values and Stern-Volmer constants (Ksv) of compounds 1, 6, 30, 44, and 45. Table S1: fifteen key targets of the fruits of Livistona chinensis against diabetes identified with a network analyzer. The identification methodologies of known compounds were indicated in Supplementary Materials  Click here for additional data file

Paper: PMC8545574
